Gene lists read by software from the paper's tables and supplementary files (Rummagene). Names were converted to human gene symbols, whatever the organism studied; row order is not kept.

Genes (93): KCNH2, PTPN1, PDE8B, P2RX7, PTGS1, DUT, PRKCG, HDAC3, BCHE, HCAR2, EPHX1, PTGER4, ADRA1A, GABRA5, ADORA2B, CLK4, PDE5A, PGR, CSNK1G1, PIK3CG, PPOX, MCHR1, HTR2B, BACE1, PGGT1B, PTAFR, MAOA, GSK3A, CSNK1D, TYK2, SRD5A1, FAAH, SIRT2, HDAC2, FLT3, PIM1, CYP19A1, ADRA2A, MAPKAPK2, ADRA2C, NTRK1, CCR2, PTK2B, MTOR, PTGS2, GABRA1, CA9, GYS1, HCRTR1, ADRA2B, TK1, HRH3, PIK3CD, PIP4K2C, CA12, PIK3CB, PTGER1, TAAR1, JAK2, CDC25B, PIK3CA, MAPK14, PIM2, ADORA1, CYP1A2, GRM5, ACHE, SLC1A3, BRS3, CDK2, JAK1, ADRA1B, NOS2, MAOB, CNR1, PRKDC, ELANE, DYRK1A, MAPK8, TGFBR1, CNR2, KCNA3, PDE10A, HDAC1, TLR9, HSF1, NAAA, PTGER2, CDC7, PTGER3, HCRTR2, HTR7, MAP2K1
Column: 42003_2025_9429_MOESM5_ESM.xlsx-Table_S3-Unnamed_1

Paper: PMC12868844
